Paper: PMC13816613
Source: Rummagene, which extracts columns of genes from supplementary tables. Genes are given as human symbols even where the study used another organism, and not in the table's order.

Column: v1.xml-Table_1-Protein_complex
Genes (14): FAAP24, RAD18, SETX, FANCA, BLM, DDX5, FANCD2, KAT2B, HELZ, SRSF1, FANCM, FANCI, FANCL, RTEL1
